Paper: PMC13724408
Gene lists read by software from the paper's tables and supplementary files (Rummagene). Names were converted to human gene symbols, whatever the organism studied; row order is not kept.

Column: Table1.xlsx-Candidate_peptides-Supplementary_Table_X_Preliminary_in_silico_screen_for_human_9-mer_peptides_with_sequence_similarity_to_SSX2_41-49_KASEKIFYV_1
Genes (35): LAMA4 ARHGAP1 GIPC2 SSX4 SSX1 AOX1 SSX2 ZFAT PPP4R3B ARHGAP11A-SCG5 VPS11 SSX3 DNAH17 STK4 COBL ATP11A ITPR1 SMC1B TCOF1 BBS2 ODR4 MACC1 IGSF22 BNIP2 EIF2B1 ITPR2 SSX5 SF3A3 FREM3 SSX7 PRUNE2 SVEP1 KLHL15 NRAP TIMELESS

Column: Table1.xlsx-Abate-Daga_comparison-Comparison_with_Abate-Daga_et_al_2014_homologous-peptide_panel
Genes (14): RBL2 GPR82 IGSF22 LIPM SSX4 SSX3 ARHGAP1 SSX5 TCOF1 FRAS1 PHF8 SSX7 SYT14 SSX1

Column: Table1.xlsx-Abate-Daga_comparison-Comparison_with_Abate-Daga_et_al_2014_homologous-peptide_panel_5
Genes (7): SSX3 TCOF1 SSX7 SSX4 ARHGAP1 SSX5 IGSF22
